Paper: PMC9473922
Gene lists read by software from the paper's tables and supplementary files (Rummagene). Names were converted to human gene symbols, whatever the organism studied; row order is not kept.

Column: main.nxml--Grade_of_Orthopaedic_trainee
Caption: that their consultant had no lists in the independent sector during this time period. **Table 1**  Number and percentage of trainees by year group who did and did not attend the Independent sectorST3ST4ST5ST6ST7ST8
Genes (5): CRYBG1, DENND2B, MMP11, CD82, ST7
